Paper: PMC12884332
Source: Rummagene, which extracts columns of genes from supplementary tables. Genes are given as human symbols even where the study used another organism, and not in the table's order.

Column: v1.xml-TABLE_2-Genes
Genes (10): NTRK3, SLC20A2, OPN5, NETO2, NALCN, MAGEH1, SNTG1, EML5, NCAM1, CHST9
